Gene lists read by software from the paper's tables and supplementary files (Rummagene). Names were converted to human gene symbols, whatever the organism studied; row order is not kept.

Genes (1346): GUCA1A VWDE SIAE CXCL11 AHI1 PATJ PARP3 PLAUR NFIC MDGA1 INSIG1 ABHD6 CRLF1 CPEB2 PLEKHA2 LGALS1 ZFP62 SIL1 IFIT2 TMEFF1 JPH1 DLX3 ADRB3 FLT1 CNTN6 MCFD2 CDYL2 TRIM45 UAP1 STXBP2 SLC12A6 ERBB3 PYGM SOCS1 CPNE8 DUSP5 MRC2 TRIL ADRB2 TMEM87B BEST1 EXPH5 LUM DNAJB9 TMED8 CAPG CTSA EPHX4 AJUBA MGAT4A TLN2 LPCAT3 PLD2 SLIT2 EPB41L4A CPB2 GATA6 TPM1 MME KCND1 CLCA2 KCNJ15 DDIT4L CSMD2 ZNF624 SPRYD3 ZNF100 TET1 ADRA1B SERPINB9 MB21D2 ME1 ZNF676 HOXB3 ABCA4 CLMN GMDS LTBR SRC CGN ISOC1 KLF11 FAT1 NALCN MAP7 TGFB1 PRNP PLPP3 PPL PDE4B TBX15 LBR TAP2 LACC1 SVEP1 ITIH5 TMEM154 PLCD3 ZNF25 DMKN VEPH1 VDR ZNF596 ZNF667 MBTD1 TRIML2 DDX60 PSTPIP2 NMB RPSA2 IGF2BP2 ZDHHC14 APOA2 GK COL4A6 NOP53 KCNJ13 SPRY3 PODN TMEM51 CNRIP1 DNAJC12 SCARB2 TENT5C RAB3IP QPCT MYADM C1orf198 FRMD3 B2M MAB21L2 PLPPR2 TRIM14 ITGA3 SPATA18 SYBU MACF1 RAB37 VAMP8 SLC35D2 MET PRDM1 BMP2 NHSL1 VEGFA PLAGL2 TIMP1 DHRS3 FAM174A LAMA1 RIGI COL18A1 BHMT2 DHRS7 SLC6A4 CLIP2 EDEM1 ECM1 IGFBP6 SLC7A1 NES TXNDC15 RAB15 PPP1R3B RHPN2 UHMK1 CCNJ ABCA5 MYCN ETNK2 RALGPS1 RGS5 SLC7A5 GARNL3 B4GALNT4 MFSD2A DUSP1 SHROOM3 HPDL MYO5C CHMP1B TMEM200A FSHR MYORG TYRO3 LMLN TMTC1 BEX1 PAG1 LY96 HOXC5 CHD7 TTLL4 CCDC120 CD59 PID1 VPS41 CDK6 ZNF738 SLC39A2 SLCO4A1 DIO3 PNPO KDSR CIB2 TBL1Y CRAT NNAT BACE2 CALCOCO2 ZNF248 C1R LDB2 WNT3 P2RY6 BMP7 ANKRD22 COBL ELOVL7 RAC3 ZNF85 SH3GLB2 TOB1 INAVA WDR47 ERO1B EZR MID1 SPATA17 C1orf210 ITM2A ZNF680 USP25 GALNT10 IRF6 DKK4 AHR DLX5 PREX2 PKDCC H4C9 PCDHB7 TRAF3 SFRP1 RAB13 ZNF730 GPR143 RGCC NXN PLP1 SIPA1L1 MID2 COL3A1 SLC18A3 MERTK SST TIMP2 PLEKHA5 BAIAP2L1 CLIP4 CFAP36 ARID3A TTR CHAC1 HS2ST1 USP18 PDE8A ACVR2B CDIN1 RCOR2 MAP3K12 C1orf105 PRKCZ ELMO1 AMIGO2 ALPK2 LMOD1 TNFRSF10D ID3 TLR4 TUBB2B ANKRD1 MMD EXT2 STING1 ZNF354C JADE3 TFPI2 PKNOX2 FLNB TMEM266 CD248 ATOSA DIPK1B CCSER1 CENPV TESMIN RNASE1 SYT7 EPHX3 SHANK2 MED13L PSD3 DOCK3 PCDH9 NOG SLC9A7 TSHZ2 LAD1 FOSL1 RALGPS2 NCAM1 MYL9 IL1RAP SLC43A2 CDC25A SNX10 PLSCR4 LSM6 IFNLR1 AP1G2 NUCB2 CNTFR KCNH8 SLIT3 MAP3K5 GPR137C CFAP54 SYTL4 ZNF391 NEK10 TMEM54 AIF1L ZBTB39 EHD2 PITPNM1 SRXN1 MANSC1 HOXB2 PLAG1 ATP8B1 LRP1 ODAPH TUFT1 CACNA1C SNCA C6orf132 TNNT2 NOTCH3 IFIH1 PKIB MAP1A ATP7A FAM43A SLC9B2 MX2 COBLL1 MBNL1 CTSK MT2A TGIF2 IFI35 TCOF1 ANKRD49 CBR1 RGL3 UGGT2 ZEB1 CHST1 NFKBIZ SFN NUB1 GHR TMT1A RNF13 EFR3B ZNF83 MSH2 MR1 FAM169A MATN2 CBS NLGN1 DUSP23 DLX2 NOTCH2 SLC44A2 SESN2 APOL6 SGCG RBM47 TIAM1 ABCG2 TENM4 USP31 PRR15 MPP4 SLFN13 SMPD1 AP1S3 RASGEF1B STK39 SLC10A5 P2RY2 JPH3 NR4A1 TNIK SRPX2 CEP85L ADGRG1 SEMA4D SOX6 CYB5A SPINT1 CTPS2 CRYZ CCKBR PCSK5 SYTL2 WNT5A ADAM15 C1GALT1C1 PDE3B TEAD3 GLIS3 BAMBI MACIR DDX60L SLC27A2 PRSS35 SHISA4 CD68 COL4A3 DENND2B EPHB6 CD99L2 NKAPL KAT2B SMAD9 LCN9 INPP5D RBFOX1 ARHGEF26 SHTN1 ZNF429 RSPO3 ARHGEF6 FAM89A ANKS1B STARD10 POTEE SPMIP4 RASGRF1 CRISPLD1 ACKR3 ACVR2A CREB3L1 HMGN3 LONRF3 ADCY7 GALNT6 ELL2 CACNA1D SPINT2 DUSP10 SH3BGRL2 SAMD5 CFAP44 SLC15A2 RNF152 TIPARP CCN4 EOGT APOL2 CORO2A CPEB4 COPZ2 ICA1 TMEM164 STAT1 SRSF12 HIC2 ENC1 NQO1 PCBP3 ARSL ABCA6 SLC2A8 PGM2L1 OVCH2 SPRY4 SUV39H2 TRIM24 TRIM71 OLFML2A DOK4 NSUN7 SLCO1A2 RASAL2 NBEAL2 H2BC9 DACT1 CPVL ADAMTSL1 DCBLD2 CLCN5 ACVR1 WWC1 SFXN2 DSC1 MMP15 NRM ZNFX1 ATOH8 DOCK9 CD82 TMEM255B CAVIN1 AEBP1 PTPRM H2AC17 JKAMP SLC20A1 RIN1 HINT3 FRRS1 LPCAT2 QPRT ITGA10 ICAM1 ABHD17C MAP3K1 ZNF66 KDF1 STXBP1 RNF213 SATB1 GNG4 HLA-G LMO7 CYRIA SYTL5 ZNF714 CIART SLC2A14 IGIP PAPSS2 PIK3C2G BCL11A ASPH FSIP2 AMPD2 HRH1 CSGALNACT2 ATF7IP2 CALB2 TUBA4A TENT5B NR2F2 PMFBP1 CSAG1 FBN3 NSMCE1 ZNF114 GLS HERC6 RPS6KA6 PDLIM5 KCNIP4 SLC35G2 EFEMP2 PLCD4 KIAA1958 ZNF682 PSMB9 SNX25 CSF2RA DGKH SLC4A7 PDLIM2 CBX6 SFR1 DHX58 SLC5A6 EPS8L2 ATOSB NFIB SOX5 GPRC5B MTF2 KLF8 AIFM2 RANBP3L FHL1 KALRN WNT2 DCP2 DKK1 ZNF641 ABCA9 ANO2 SH3KBP1 WFDC2 F3 ODR4 RALYL EMILIN2 SLC2A3 SYNE4 MEGF9 SYNE1 CHCHD2 PTBP2 ABCA10 BPGM TSPAN13 GNAI1 PHKA1 PAK3 SH2D4A FUT8 DMD MICA TNS2 SLC29A2 EPS8 PLEKHA7 TJP2 CD14 NBL1 SYDE2 NAMPT SLAIN1 ARID5B ABCA3 CCDC85C ALPK3 ACTA2 VASN SPON1 MPDZ PLEKHF2 GJC1 CDH2 EPB41L5 ZNF562 IFNGR1 C2orf66 GXYLT2 TAPBP GRHL3 RCAN3 SMAGP LURAP1L ZHX3 SPRED1 RUNX1T1 CRABP2 CEP19 SNED1 CASP4 ZNF519 ANKRD27 EMC7 MOB3B FHDC1 TANC2 TRAF3IP2 NHERF1 NAV1 ZNF165 BEND3 ITGB4 GREB1 ZSWIM5 GUCY1B1 JPH2 ARHGAP20 GLCE FLNC RGS4 ASXL3 KRT23 PTPN6 KLHL5 LRRC1 PLOD2 SDK1 PODNL1 FRAS1 FAIM2 ARHGAP28 TBC1D19 CECR2 ZNF518A PCGF5 OTULINL GATM RFLNB DAPP1 ATL1 PTPN22 SP140L TMCC3 CARD6 MARVELD2 PPFIBP2 NECTIN4 SAMD4A AHNAK2 NFASC SH3TC1 CHRM3 LGALS3BP GCM1 LDLRAP1 NPR2 NR3C1 ZDHHC1 PC IHO1 DPP7 AOX1 JAM3 CYB561A3 SPOCK1 MAPRE2 PRKCA PTPRF DSG2 PHTF1 SORT1 NDRG2 SULF1 NYNRIN KDELR3 CDCA7 CCBE1 MYL7 ADAMTS9 PTCH2 CD58 CHRNA5 SOCS5 SMOC2 CD24 ST3GAL6 PAK6 CMPK2 ANO9 F2R CCDC125 FOXC2 MCAM IGFBP4 DCC CGNL1 FAS FBLN5 TCTA SLC16A6 TRAK2 SGIP1 KRT19 ARAP2 GEM ADGRL4 PDE7A TJP3 RAB11FIP1 RASGRP1 SDC2 NOL4 FAM180A RUSC2 SGTB GNG12 TMC4 ENG RASEF PLEKHG6 EPHB3 ISYNA1 SOX15 TMEM88 HSPA2 SH2D2A APOBEC3G MPHOSPH6 ATRNL1 DEPDC4 BTBD3 PSMB8 OVOL1 TSPO ZNF462 PAQR8 STAT3 CRACD ATP6V1D TMEM100 NNMT FHL2 PHLDA2 INA SPINK5 OSTM1 CD44 ABCA8 DUSP4 ABI3BP STK17A LYPD6 TBX2 SLC20A2 ERBB4 TSPAN4 PPP1R9A SYT11 DRD2 LLGL2 NPPB KHDRBS2 BMERB1 CPT1C LRRC8B PLCB4 PLPPR4 IFIT5 ANKRD42 ITGA8 MORC4 CD109 ABCB4 SCFD2 HAS1 MED12L SELPLG BLID COMT SSH1 MAMLD1 KANK1 FGFR3 G6PD SERPINE2 XKR4 NTN4 STX3 FGF10 ANKRD44 CYP19A1 S100A6 PITX2 CLCN4 TBC1D8B PAIP2B LMF1 TDRD1 HBEGF RAB11FIP4 C12orf75 JARID2 WWTR1 FLRT2 MYRFL SAMD15 SP110 SLC44A5 SOX21 KCNV1 CCND2 MGAT5 ZNF311 ELOVL4 C1orf54 JDP2 FOXC1 GABRA3 RAB19 TBC1D1 DRC11 SLC38A6 TFAP2C CRMP1 MYLK S100A4 TRIM38 ZNF552 SPRY1 PARP12 GK3 MARVELD3 COL1A1 ZNF433 FCER1A SUSD4 ZNF750 FCHSD2 EPB41 ASAP2 APBA1 SPTSSB LSR SLCO3A1 PER1 NHSL2 TXNRD2 IQGAP2 MVP TGM2 FGFRL1 HEG1 RETSAT HILPDA SFXN3 NUAK1 LITAF AVPI1 TPCN1 ELOVL5 SCML1 SGCB KANK4 LINGO2 PTCH1 CPEB1 CNKSR1 NRK PTP4A1 PDLIM1 HDHD3 CHRDL2 ST14 MICB RSPO2 ZNF430 GLCCI1 IL1R1 SHC1 NR4A2 GPER1 PSAT1 PRSS16 DLL1 ARID3B ACSF2 SAT1 ATP2B1 LPAR4 GBE1 MYO5B EGFR NME5 ADAM12 IDS STIM2 BTBD9 PUDP CDH20 TLCD4 UBA7 HMGA2 ZNF441 SIK2 SMIM3 KLHL42 SLC6A6 ZNF253 H1-1 DUSP16 ACE2 EMX2 TOX GRK3 TRIM22 P4HA2 DUSP6 PVR PRAG1 WSCD1 PARP9 JUNB CD200 MYL4 C1QTNF1 PDCD1LG2 RFTN1 MEF2C MPP7 RNF43 LRRFIP1 MT1H IFNAR1 LY6K LYST SLC19A3 SPSB4 STK40 RAB20 SGK1 CYFIP2 PLEKHA6 VGLL3 POGLUT2 STEAP4 TCF7L1 TFEB PBXIP1 CIMAP3 RORA HID1 RBPMS PTBP3 TM4SF18 MORN2 PTPRJ F8 PPP2R2B ULBP2 CYP2S1 ETV5 WDR35 LRP8 ARHGAP18 IKBKE EPB41L3 SINHCAF TRIM25 NAV2 DSP GLA CHN1 AFF3 PBX2 FICD ARHGAP26 SLC41A2 LRP10 PKP3 ASNS IKBIP TLR2 TSPAN12 BICC1 SERPINB8 HOXA1 SBK1 SERP2 NIPAL2 PRSS12 MYO10 LSP1 CPE DYNC1I1 TTL SLC39A10 FYN BDNF SHROOM2 PARP8 STK26 ZMAT3 SETD7 CYB5R2 STAP2 GLB1L RNF112 NIPAL1 NDP NLRP2 ZNF704 GPC6 XYLT1 SECTM1 CAMSAP3 KIF1A ANGPTL4 CCNG2 GRB14 HUNK SVIL PDLIM4 ANKRD46 BCL6 CA13 TK2 SMAP2 NR1H2 CALHM2 MEST ELF3 FBLN1 CPQ INHBA PCDHB14 SNTB2 ADAMTS20 ZNF431 SQSTM1 SELENOM RANBP17 TRIM16 ZNF471 NFIL3 CORO1A SLC33A1 CETN3 PIWIL4 SUPT3H S100A16 USP43 LTBP3 DGKD H3C7 CLMP TBL1X FILIP1 CST6 AKAP4 NET1 CDS1 DYNC2H1 RGMB ADHFE1 PFKFB3 THRB TNS3 DENND2A TSPAN18 CHST7 PHGDH TC2N CNTNAP1 SUSD2 REPS1 SLC12A2 CDH11 EFNA1 SPATA31G1 CLTRN NDST1 UHRF2 MGP USP2 CRHBP SLC8A1 NCALD DNAJC3 ATP13A3 CORO2B FNDC1 SCRN1 SNCAIP HS6ST2 NKIRAS1 GCA ZNF124 CLDN4 SIPA1L2 CCPG1 GRAMD2A TBX4 ZBTB34 PRICKLE1 GNPDA2 STOX1 EIF5A2 H1-0 AKAP5 PTGES PATZ1 H3C6 TRIM61 PNP FLRT3 BNIPL EXTL2 NTF4 BACH2 XCR1 FXYD6 SCUBE3 ULK2 SLC16A7 NABP1 MFSD1 FNDC3A GLIS1 SLC5A12 MIS18A TMEM35A SCML2 LONRF1 SKAP2 HAND2 OASL EML6 EMP3 NSG1 ZNF678 GALNT3 ENTPD1 FGA TSPYL2 MAN1A1 NID2 SKP2 PRKAR2B KCNAB2 TAF13 DNAJB4 CTSF TDRP MBNL3 APOB HIPK2 SLFN5 TVP23A ANKRD45 FGF5 ROR2 ITPRIP HS3ST1 ANO5 NRP1 LIAT1 LPXN NRG1 SYNC CA2 PPP2R1B TEX15 UPK1B WASF1 KCNG1 CMKLR2 ZNF93 PIP4P2 KLF9 SEC11C LIF TAC3 PROCR TMEM254 ARL6 MALL FZD1 RASSF8 TEK CCNB1IP1 RESF1 ZNF813 FIGN PDGFRA VAMP4 TINAGL1 ACOX2 ZIC2 RNF145 GAP43 STRBP STK33 DOCK4 FAM120C CLEC1B SLC7A8 AADAT SLC13A4 TCF21 GCNT4 SPMIP5 KRT8 ESRP2 PSME2 ADGRD1 IDUA PLEKHG4B CYP1B1 WDSUB1 IRF9 SCUBE2 EMILIN1 LIMK2 FGFR2 MAP1B NTM KRT18 PCDHB11 DYRK3 SLC22A23 FBN1 FILIP1L LDLRAD4 C1QTNF6 EGFLAM PCDHB13 ADD3 TMEM144 ZNF585B TMTC2 RTL5 KIAA0825 PPP1R13L MTMR11 TIAM2 PLXNA2 NKAIN1 RBPMS2 LRRC4 BZW2 MYRF PACSIN2 SIRPA ARSB GABRE ABCC4 CPS1 CDH13 TCN2 NHERF2 RDH10 EPCIP TGFBR3 MTMR7 NOTCH1 PLAT SPIN4 CCN2 HLA-F RSPO1 SHISA9 GRIK5 PTPRG CDH8 LMCD1 TMEM170A FKBP7 ZNF724 OXR1 PARP14 ZNF454 LRRK2 ARL4C GALNT17 COL2A1
Column: pone.0145266.s002.xls-Expression_profiles-filtered_FC-Unnamed_1
Caption: of the probes differed at least 2-fold and 782/28374 (3%) differed at least 3-fold (**S1 Table**)  Differences between HCECs and CECs.List of all probes that differed significantly between hESC-CECs and HCECs by microarray analysis (unpaired T test, p <0.05; asymptotic p-value computation, Benjamini-Hochberg multiple testing correction).(XLS)  Click here for additional data file

Genes (57): DPF1 THY1 CSRNP1 DLX2 URB2 PCSK6 CYP11A1 RBP4 F2R ZNF566 RAMP2 PEAR1 ENTPD3 SELL CAVIN1 EPHA7 PLXNA4 GEM TMEM176A EML5 TCN2 HEY2 CENPV RND2 RADX SULT1B1 CDCP1 CYSLTR2 FAXDC2 SH3RF2 SHROOM4 NRXN3 NOS1 AR DLX5 MST1 HMCN1 DTL PTPRN ARRB1 SRPX FOSB UBA7 ZNF567 STOM DSEL TMCC1 HELLS LONRF2 NAP1L2 CDH6 TET1 FBN2 GCNT4 GPC1 LGALS1 CALHM5
Column: pone.0145266.s003.xlsx-Sheet1-Gene_symbol
Caption: 76 unique probes representing 67 genes that may be exclusive to hESC-CECs and HCECs. (**S2 Table**)  List of 67 genes that may be exclusively expressed by HCECs and hESC-CECs, but not HuVEC.14 of these genes (20%) differed significantly amongst HCECs and hESC-CECs (Fold change > = 2; p<0.05).(XLSX)  Click here for additional data file

Paper: PMC4686926
